Paper: PMC5918594 (part 2 of 6)
Source: Rummagene, which extracts columns of genes from supplementary tables. Genes are given as human symbols even where the study used another organism, and not in the table's order.

Column: JLB-103-681-s007.xlsx-Supplemental_Table_2-Unnamed_47
Caption: Supporting Information  Click here for additional data file
Genes (335): ABHD15, ABHD2, ABHD6, ACOT9, ACP6, ADAM19, AGPAT3, ALAS1, ALDH9A1, ALOX15B, AMY1A, ANKRD1, ANKRD42, APOL3, AQR, ARHGAP25, ARHGAP30, ARHGAP45, ATAD2, ATF3, ATOSA, ATP1B1, ATP6V1A, ATXN1, ATXN7L3, BASP1, BCAR1, BCAR3, BCL11A, BID, BLTP2, BPGM, BRD3, BRI3BP, BTG2, C2CD5, CAB39, CALHM6, CAMKK1, CASP2, CBX6, CCR5, CCSAP, CD274, CD40, CD80, CDKN1A, CEBPZOS, CELF2, CFAP97, CHKA, CHML, CHST14, COPS8, COQ8B, CPM, CPOX, CSNK1G1, CTCF, CTDSP2, DAGLA, DBNDD1, DENND1B, DENND4C, DENND5A, DIS3L, DLX1, DNAJB5, DTX4, DUSP1, DUSP8, DYNC2I1, DYRK3, EEF1AKMT3, EIF4B, ELP1, EML3, ENTR1, EPC2, EPOP, EPS8, ERCC3, ERLEC1, ESYT2, FAM117B, FAM131B, FAM53B, FBXL20, FES, FKBP5, FMN1, FOS, FRY, FURIN, GAB1, GAREM1, GDAP1, GID4, GLUL, GNAQ, GOLGA7B, GOT1, GPR141, GPR68, GRAMD1B, GRAPL, GREM1, GTF3A, HAS1, HDDC3, HEBP1, HECTD2, HILPDA, HK2, HLA-DPB1, HMOX2, HRH2, HTRA1, IER5L, IFNGR1, IL13RA1, IL1R1, IL1RN, IL21R, IL4I1, IL4R, IL6R, INPP5K, INSIG1, INSM1, INTS10, IRAK3, IRS2, ITGB7, ITPKC, JADE1, JMY, KBTBD7, KIAA0513, KIF13B, KITLG, KLF4, KLF7, KLHDC3, KLHL24, KLHL6, L3MBTL3, LIF, LILRA5, LILRB1, LITAF, LRP12, LST1, LYPD3, MAN2A2, MAP2K3, MAP3K6, MAPKAPK5, MB21D2, MBLAC2, MBNL2, MDM2, MEGF9, MEN1, MERTK, MEX3B, MFSD2A, MKNK2, MLLT10, MPRIP, MRPL34, MS4A4A, MTHFD2, MTMR3, MTSS1, N4BP3, NDUFA11, NDUFC2-KCTD14, NEURL3, NFIL3, NHSL1, NINJ1, NR4A3, NRBP1, NRIP3, NUCKS1, NUDT16, NUMB, OSM, P2RX7, P2RY1, PACC1, PACSIN2, PAN3, PARP16, PAX5, PBRM1, PDE7A, PDHB, PDK4, PDS5A, PEAK3, PER1, PEX6, PHAF1, PHF10, PI4K2A, PIAS2, PIK3IP1, PIK3R1, PIP4K2B, PKP2, PLEKHM3, POC1B-GALNT4, POLDIP3, PPIF, PREB, PREX1, PRKCH, PRKX, PSME2, PSMG1, PSPH, PTPRE, PXK, QTRT1, RASSF5, RCAN1, RELT, REV3L, RGS1, RGS2, RIT1, RNF187, ROCK1, RPP25, RUBCN, RUFY1, S1PR2, SAMD4A, SARAF, SCIN, SDS, SEMA7A, SERPINB8, SGMS2, SH3BP1, SIAH2, SIRT7, SLC15A3, SLC16A10, SLC16A5, SLC1A3, SLC1A4, SLC20A1, SLC22A15, SLC25A37, SLC25A38, SLC30A1, SLC35E3, SLC38A6, SLC43A2, SLC44A1, SLC46A1, SMAP2, SMC3, SMIM3, SMYD4, SNTB2, SPATA13, SPRY1, SPTLC2, SQLE, SRGAP1, SRSF8, SRXN1, SSH2, STARD7, STK38, SYNJ2, TAF8, TANK, TBC1D14, TBC1D16, TEFM, TENT2, TFCP2L1, TFPI, TGFBRAP1, THAP8, THBS1, THOC7, THRB, TIPARP, TK2, TLR1, TLR2, TLR7, TM4SF19, TMEM120B, TMEM217, TMEM39A, TMEM51, TMT1A, TMTC2, TNF, TNFRSF18, TNFRSF1B, TNFSF15, TNIP3, TRMT9B, TSC22D3, TSPAN33, TTLL12, TUT7, UBTD2, USP20, VAV1, VCL, VNN1, VRK2, WDFY1, WIPI1, YEATS4, YPEL3, YRDC, ZBTB44, ZC3HC1, ZDHHC9, ZFAND5, ZFHX3, ZFYVE16, ZNF189, ZNF275, ZNF281

Column: JLB-103-681-s007.xlsx-Supplemental_Table_2-Unnamed_49
Caption: Supporting Information  Click here for additional data file
Genes (388): AARS1, ABHD10, ABHD15, ABHD2, ABHD6, ABHD8, ABLIM3, ACP6, ACTR8, ADAM19, ADAMTS14, ADORA2A, ADORA3, AKAP1, ALAS1, ALDH1B1, ALOX15B, AMPH, ANKRD1, AOC2, APH1B, APPL1, ARHGAP25, ARHGEF2, ARID4A, ARID5A, ATG2B, ATOSA, AZIN2, BCL2L11, BCL3, BHLHE40, BIVM-ERCC5, BLM, BMP2K, BOP1, BTF3L4, C17orf75, C2CD5, C3orf62, C4orf36, CA12, CAD, CASP5, CBFB, CCNA1, CD274, CD33, CD40, CD80, CDC42EP2, CDKN2B, CEBPB, CELF2, CENPC, CEP192, CFL2, CHST2, CISH, CKB, CLASP1, CLCN3, CLCN5, CLEC2D, CLEC4E, CNBP, CNIH4, CNKSR3, COG8, COMMD3, COPS8, CPEB2, CPM, CPOX, CSGALNACT2, CSRNP1, CTPS1, CXCL5, CXCR5, CYB5A, CYC1, CYP27B1, CYRIB, CYTIP, DAPK1, DENND3, DGKD, DHRS9, DHX58, DIS3L, DLGAP4, DOCK9, DOT1L, DPYD, DRAM2, DUSP7, DUSP8, DYRK3, EEF1AKMT3, EFHD2, EGLN1, EHD1, EHMT2, EIF2AK4, EIF2S3, EML4, ENTPD6, ENTPD7, EPHX1, ERLIN1, ESYT2, ETV3, FAM117B, FAM53B, FBXL17, FBXO38, FCGR2A, FKBP5, FMN1, FOLR2, FOS, FOXO3, FPR1, FSCN1, FSD1L, FSTL3, G0S2, G3BP1, GADD45G, GALNT11, GBGT1, GEM, GEMIN4, GLUL, GNPAT, GPR31, GPR84, GRAMD1A, GRAMD2B, GTPBP6, H2AC15, HAUS1, HBEGF, HCAR2, HCAR3, HDHD5, HEATR3, HEATR5B, HERC3, HES4, HMOX1, HNRNPDL, HSPA1A, ICAM1, ICAM4, IFNGR1, IGF1, IL10, IL12B, IL13RA1, IL1B, IL27, IL2RA, IL32, IL36G, IL6ST, INHBA, INPP5A, INSM1, INTS10, IRAK3, ITGB8, ITPKC, ITSN1, JARID2, KCNA3, KDM6B, KDM7A, KIF5A, KLF7, KLHDC2, KYNU, L3MBTL3, LAMB1, LAMB3, LARP4, LEO1, LGR4, LHFPL6, LILRA5, LONRF1, LRP12, LRRK2, LYPD3, MACROH2A2, MAP2K1, MAP2K3, MAP3K13, MAP3K8, MAPKAPK5, MB21D2, MBTD1, MCTS1, MED8, MERTK, MIS18BP1, MORC2, MPRIP, MRPL35, MRPS23, MRTFB, MSC, MTMR4, MTSS1, NAIF1, NAPEPLD, NARS2, NBEA, NBR1, NCAPD2, NCS1, NDFIP2, NECTIN3, NFIC, NHSL1, NINJ1, NIPAL4, NOCT, NOD2, NRP2, NSD1, NUDT7, NUMB, NUS1, OASL, OAT, OSM, OXNAD1, P2RY1, PABPC4, PACSIN2, PAQR4, PARP16, PDCD1LG2, PELI1, PER1, PER2, PIGV, PIK3IP1, PIK3R1, PKD2, PLEKHA1, PLEKHM3, POFUT3, POMGNT2, PPARD, PPAT, PPP1R15A, PRDM8, PRKCE, PSTPIP2, PTEN, PTGIR, PTGS2, PTPRC, PVR, RAB4A, RAD17, RAD50, RCBTB1, RCC2, RDX, REEP3, RELA, RELL1, REPS1, REXO2, RFXAP, RGS1, RGS16, RHOF, RHOT1, RHOU, RNF166, RNF19B, RPL7, RPS6KA2, RRP9, SAR1A, SCD, SERPINB1, SERPINB9, SETD7, SGMS2, SH3PXD2B, SH3RF1, SHTN1, SLA, SLC20A1, SLC25A19, SLC31A1, SLC35E3, SLCO3A1, SMAD7, SMAP2, SMARCA2, SNAP29, SNN, SNTB1, SNX11, SNX5, SNX8, SOCS3, SPATA13, SPRY1, SPRY2, SPSB1, SPTLC2, SSH2, STARD7, SUFU, SUSD6, TAF8, TARBP1, TBC1D14, TBC1D22B, TBC1D8, TCF12, TENT5C, TFCP2L1, THRB, THUMPD2, TJP2, TK2, TLR1, TMEM165, TMEM203, TMEM217, TMEM39A, TMEM87B, TMPO, TMT1A, TMTC4, TNF, TNFAIP2, TNFSF15, TNIP3, TNNI2, TP53BP2, TPST1, TRAF1, TRAPPC12, TRIM23, TRIP10, TRIQK, TRPC4AP, TRPM2, TSC22D3, TUT7, UBE2E1, UBE2E2, UBE4B, UGP2, USP13, USP3, USP4, USP6NL, VAC14, VAV2, VEGFC, VPS8, WDR36, WNT5A, WRNIP1, XPO7, XPOT, YJU2, YPEL2, ZBTB14, ZBTB17, ZC3H12D, ZDHHC9, ZFAND4, ZFP36, ZNF217, ZNF318, ZNF586, ZYG11B

Column: JLB-103-681-s007.xlsx-Supplemental_Table_2-Unnamed_54
Caption: Supporting Information  Click here for additional data file
Genes (1705): A4GALT, AAMDC, AARS2, ABAT, ABCA2, ABCC3, ABCC4, ABCC6, ABCG5, ABHD12, ABHD2, ABHD6, ABI3, ABL2, ACAA2, ACADVL, ACAP1, ACE, ACHE, ACOD1, ACOT13, ACOX2, ACOXL, ACP5, ACR, ACSL5, ACSM1, ACSM5, ACTA2, ACTG1, ACTR3C, ADA2, ADAM11, ADAM15, ADAM23, ADAM8, ADAMTS14, ADAMTS4, ADAMTS6, ADAMTSL4, ADAP2, ADCY9, ADGRG4, ADHFE1, ADI1, ADM2, ADORA2A, ADORA3, ADPRH, ADRB3, AGO2, AGTR1, AIF1, AIMP2, AKR1B10, AKT3, ALAD, ALDH3B1, ALG14, ALG2, ALOX5, ALPK2, AMPD3, ANG, ANK2, ANKDD1A, ANKEF1, ANKLE2, ANKMY2, ANKRD29, ANKRD37, ANKRD45, ANO9, ANP32B, ANTXR2, ANXA10, ANXA2, ANXA6, ANXA9, AP3S1, AP5M1, APBA2, APBB1, APBB1IP, APEX2, APMAP, APOO, APPL2, ARHGAP12, ARHGAP18, ARHGAP21, ARHGAP26, ARHGAP42, ARHGDIB, ARHGEF18, ARHGEF2, ARHGEF40, ARID3C, ARL2BP, ARL4A, ARL4C, ARMCX3, ARPIN, ARRB1, ARSI, ASB17, ASB6, ASCL2, ASGR1, ASPRV1, ASS1, ASTL, ASXL1, ASZ1, ATG16L1, ATL2, ATL3, ATOH8, ATP13A2, ATP2A3, ATP2B1, ATP6V0A1, ATP6V0A2, ATP6V0A4, AVPR1B, B3GALT6, B3GNT5, B4GALT1, B4GALT6, BAIAP2, BAMBI, BATF, BBOF1, BBS5, BCL2A1, BCL2L2-PABPN1, BCL7A, BCL7C, BCORL1, BEND3, BIN1, BIN2, BKGD, BLZF1, BMAL2, BMP2, BMP6, BNIP3L, BNIPL, BRMS1L, BTN2A2, BUB3, C11orf96, C12orf75, C16orf54, C19orf38, C19orf47, C1GALT1, C1QBP, C1QTNF1, C1orf122, C1orf162, C20orf96, C2orf80, C4orf46, C5orf15, C6orf163, CA11, CA13, CABLES1, CACHD1, CACNA1F, CACNG4, CALML3, CAMK2A, CAMK2D, CAMK2N2, CAMKV, CAMP, CAMSAP2, CAND1, CANT1, CAPN2, CARD14, CARD8, CARMIL1, CASP14, CASP8, CATSPERE, CATSPERT, CBFB, CBR1, CBY1, CCDC106, CCDC107, CCDC112, CCDC121, CCDC13, CCDC166, CCDC50, CCDC54, CCDC57, CCDC6, CCDC88A, CCL13, CCL16, CCL19, CCL20, CCL23, CCL27, CCL7, CCM2, CCM2L, CCNG2, CCP110, CCR4, CCS, CCZ1, CD180, CD200, CD22, CD2AP, CD300A, CD300LF, CD37, CD59, CD7, CD72, CD81, CD9, CD99L2, CDC42EP2, CDC42SE1, CDH26, CDHR1, CDK19, CDK2AP1, CDK4, CDK5, CDK5RAP3, CDKL5, CDKN2A, CDKN2B, CDS1, CDX4, CELA2B, CELA3A, CELA3B, CELF1, CELSR2, CEP135, CEP152, CEP350, CEP68, CEP83, CEP97, CFAP221, CFAP74, CFAP95, CFB, CFC1, CGRRF1, CH25H, CHCHD3, CHD5, CHDH, CHI3L2, CHST2, CHST7, CHTF8, CIAO2B, CIITA, CIPC, CLBA1, CLCN4, CLCNKA, CLDN19, CLDN23, CLEC10A, CLEC16A, CLEC19A, CLEC1A, CLEC4D, CLEC7A, CLINT1, CLIP4, CLMN, CLN5, CLSPN, CLTA, CLTCL1, CLU, CMIP, CMTM7, CMTM8, CNGB3, CNN2, CNOT12, CNOT4, CNOT9, COA1, COBLL1, COL20A1, COL6A1, COLEC12, COLGALT2, COMMD5, CORO1B, CORO2A, CPAP, CPNE2, CPSF4L, CPT1A, CRABP1, CRACD, CRAMP1, CRAT, CREB1, CRELD1, CRHBP, CRY1, CRYGC, CSF3, CSNK2A1, CSNK2A3, CSTA, CTDSPL, CTIF, CTNNBIP1, CTSC, CTSD, CTSL, CTSZ, CUEDC1, CXCL16, CXCR4, CXCR5, CXXC4, CYB561, CYB5R3, CYP7B1, CYSLTR1, CYSLTR2, DAXX, DBP, DCAF5, DCAF7, DCANP1, DCLRE1C, DCSTAMP, DDAH2, DDIAS, DDIT4, DDX24, DDX43, DDX50, DDX56, DEDD, DEFB127, DEFB130A, DEFB131A, DENND2B, DFFB, DGCR2, DGKH, DHDDS, DHRS1, DHRS13, DHRS3, DHRS9, DIP2B, DIPK1A, DLC1, DLL1, DMGDH, DMRTA2, DNAH7, DNAJB12, DNAJC25, DNAJC7, DNASE1, DNMT3A, DOCK10, DOCK3, DOK2, DOK3, DOP1B, DOT1L, DPEP3, DPRX, DRC2, DRD4, DRGX, DRP2, DTNB, DTX2, DUSP11, DUSP18, DUSP6, DYNC1LI2, DYNLT3, DYSF, EBI3, ECH1, ECSIT, EDN1, EDNRB, EEF1B2, EFCAB13, EFCAB3, EFHC2, EFNB1, EGFL8, EHD1, EIF2AK3, EIF3M, EIF4A3, EIF4E3, ELAVL4, ELF1, ELFN1, ELK4, ELL2, ELMO1, ELMO2, ELMOD1, ELN, ELOVL3, ELOVL7, ELP3, EMILIN2, EMP1, ENGASE, ENO4, ENOSF1, ENSA, ENTPD6, EPAS1, EPG5, EPOP, EPS15, ERLIN1, ERMAP, ERP29, ERRFI1, ESRRA, ETS1, ETV3L, ETV5, EVA1C, EVL, EXOC5, EYA4, EZH2, FABP9, FAM131B, FAM131C, FAM156A, FAM161B, FAM168B, FAM177A1, FAM20B, FAM234B, FASN, FAXDC2, FBP1, FBXL4, FBXL8, FBXO10, FBXO15, FCAMR, FCGR3A, FCGR3B, FERMT1, FERMT2, FES, FEZ1, FGD4, FGD6, FGF4, FGL2, FHAD1, FIBIN, FIBP, FIG4, FILIP1L, FKBP15, FLG2, FLI1, FLOT2, FLVCR2, FMN1, FMNL3, FMOD, FN3K, FOXN3, FREM1, FRG2B, FRS2, FSCN1, FSTL3, FUT9, FXYD4, FXYD6, FYB1, FZD2, GAB3, GABRR1, GADD45A, GADD45G, GAL3ST4, GALM, GAS2L3, GATA1, GBGT1, GBP2, GCLC, GCNT1, GDA, GDE1, GEM, GFI1, GFPT2, GGA2, GGT7, GGTA1, GIMAP5, GINM1, GJD3, GLDN, GLIPR1, GLRB, GLUL, GMFB, GNB1, GNE, GNGT2, GOLGA1, GOLGA6L1, GPAT4, GPATCH4, GPBAR1, GPC5, GPD2, GPI, GPR155, GPR15LG, GPR160, GPR161, GPR171, GPR18, GPR183, GPR33, GPR34, GPR35, GRAMD1A, GRAMD2B, GRAMD4, GRB2, GREM1, GRIN2A, GRIN2D, GRIN3A, GRM8, GRPEL1, GSG1, GSTT4, GTF2F1, GTF2F2, GTF2I, GTPBP4, GYPC, GZF1, H1-1, H1-10, H1-7, H2AC16, HADHA, HAGH, HAL, HAMP, HAPSTR1, HAS3, HAUS2, HAVCR2, HCRTR1, HDAC3, HDAC9, HDGFL3, HEATR9, HEBP1, HEMK1, HEPACAM2, HERPUD1, HEXB, HEXIM2, HEY2, HHEX, HIPK4, HIVEP2, HK3, HLA-DMA, HLA-DMB, HLA-DOA, HLA-DPA1, HLF, HMGB2, HMOX1, HMSD, HNF4G, HNRNPUL2, HOXC11, HPRT1, HPSE, HRH3, HS3ST3B1, HSD17B11, HSPA2, HSPA6, HSPB6, HTN1, HVCN1, HYAL1, HYOU1, ID3, IDH1, IDH2, IER3IP1, IER5L, IFFO1, IFFO2, IFITM10, IFNA1, IFNK, IFRD2, IFT20, IGF1R, IGFBP3, IGFLR1, IGFN1, IKBIP, IKZF1, IL12B, IL17C, IL18, IL1R1, IL1R2, IL27RA, IL32, IL36R, IL6ST, IMP3, IMP4, IMPDH1, ING5, INHA, INO80, INPP4A, INSIG2, INSL3, INSM1, INSRR, INTS3, INTS4, INTS6L, INTU, IPO5, IQCE, IRAG2, IRAK2, IRGQ, ITGA11, ITGAV, ITGAX, ITGB1BP2, ITGB7, ITGB8, ITPK1, ITPRIP, ITSN1, JAGN1, JAK3, JAKMIP2, JCAD, JDP2, JHY, JMJD7-PLA2G4B, KALRN, KANK1, KATNA1, KBTBD3, KBTBD4, KBTBD7, KCNC3, KCNE3, KCNJ10, KCNK13, KCNK2, KCNK6, KCNMA1, KCNMB1, KCNN4, KCNT1, KCTD11, KCTD12, KCTD15, KCTD2, KCTD5, KDM7A, KEL, KERA, KIAA0232, KIAA0513, KIAA0930, KIF1B, KIRREL3, KITLG, KIZ, KLF8, KLHDC8B, KLHL42, KNG1, KPLCE, KPNB1, KPRP, KRCC1, KRT15, KRT24, KRT27, KRT28, KRT76, KRT85, KRTAP1-1, KRTAP26-1, KRTAP9-2, KRTAP9-8, LACC1, LAD1, LAIR1, LAMA3, LAMB2, LAMB4, LAMTOR4, LAPTM5, LARP1B, LARS2, LBP, LBX2, LCA5L, LCE1E, LCE1F, LCE2A, LCE2C, LCMT2, LCORL, LETM2, LFNG, LGALSL, LGMN, LGR4, LHFPL6, LHFPL7, LILRA4, LILRA5, LILRA6, LILRB1, LILRB5, LIMD2, LIPI, LLGL2, LMNA, LMNB2, LMO3, LMO7, LNX2, LONRF3, LOXL3, LPAR6, LPCAT2, LPCAT4, LPIN2, LRCH2, LRIG1, LRIT1, LRP1, LRP12, LRPAP1, LRRC1, LRRC23, LRRC37B, LRRC43, LRRC52, LRRC61, LRRC75B, LRRC8B, LRRFIP1, LRRTM1, LRSAM1, LSS, LTA4H, LUM, LYNX1, LYRM4, LZTFL1, MACIR, MACROH2A1, MAD1L1, MAD2L2, MAFB, MAGEB2, MALT1, MAMDC2, MAN1C1, MANEAL, MAP1LC3A, MAP2K6, MAP3K12, MAP3K14, MAP7D3, MAPK8IP3, MAPRE2, MARCKSL1, MAS1, MASP2, MAT2A, MAX, MBD3L1, MBNL3, MBOAT1, MBOAT4, MBP, MCMBP, MCMDC2, MCTP1, MCU, MCUB, MDH1B, ME1, MED19, MED4, MED8, MEGF6, MEGF9, MERTK, MESP1, METTL2A, MEX3B, MFHAS1, MGAT4A, MGAT4D, MGST1, MICAL2, MICU1, MIF, MIF4GD, MIOS, MIP, MIPOL1, MKNK1, MKRN1, MLF2, MLKL, MLLT11, MMP2, MMP24, MMP25, MMRN2, MMS19, MN1, MOB1A, MORN2, MPEG1, MPP1, MPP4, MPPE1, MPST, MPZL1, MRC1, MRPL14, MRPL39, MRPL54, MS4A4A, MS4A6A, MSC, MSR1, MSRB1, MSTN, MT1E, MT1M, MTCL3, MTERF3, MTF1, MTFP1, MTM1, MTMR6, MTMR9, MUC6, MVD, MXD1, MYC, MYH11, MYH9, MYO10, MYO1E, MYO1G, MYOM1, MZF1, MZT1, N4BP2L1, NAAA, NAALAD2, NAALADL1, NAF1, NAIP, NAP1L2, NAP1L5, NAT10, NAV2, NBPF3, NCAM1, NCBP1, NCF2, NCKAP5L, NCOA7, NCOR2, NCR3LG1, NCS1, NDP, NDRG2, NDRG3, NDUFAF8, NEBL, NELFCD, NEO1, NETO2, NFIB, NFKB1, NFKB2, NFKBIA, NFKBIE, NFKBIZ, NGFR, NHLRC2, NHS, NHSL1, NHSL2, NICN1, NINJ2, NINL, NKG7, NKX2-5, NLK, NME8, NOC3L, NOCT, NOP14, NOXA1, NPL, NR2E3, NR3C2, NR4A1, NR4A2, NR6A1, NSD3, NT5C, NTM, NUDT7, NUDT8, NUP188, NUP98, NUS1, OAZ1, OAZ2, OGT, OLFM4, OLFML3, OPLAH, OR10H3, OR10H4, OR10W1, OR12D2, OR13C9, OR1E1, OR2AG1, OR2B3, OR2G6, OR2M2, OR2T12, OR2T8, OR4A15, OR4C13, OR4F21, OR51Q1, OR52E4, OSBPL11, OSBPL5, OSBPL9, OSTCP2, OTULINL, OXCT1, P2RY1, PACSIN2, PAQR8, PARP3, PARVG, PASK, PAX8, PC, PCDH1, PCDH12, PCDHB16, PCID2, PCK2, PCP2, PCSK5, PDCD1LG2, PDCD5, PDE7A, PDE9A, PDGFC, PDHX, PDK2, PDK3, PDK4, PDLIM1, PDLIM5, PDPN, PDSS1, PEF1, PELI3, PFDN2, PFKFB2, PFN2, PGBD1, PGGHG, PGM2L1, PGPEP1, PHACTR3, PHKA2, PHLPP2, PHOX2A, PI15, PIEZO1, PIGU, PIGW, PIGX, PIK3R6, PINX1, PITHD1, PKN3, PLA2G15, PLA2G2D, PLAAT3, PLAAT4, PLAGL2, PLAU, PLCB2, PLCG2, PLD1, PLEKHA1, PLEKHM3, PLEKHO2, PLGRKT, PLLP, PLSCR4, PLXDC2, PM20D2, PNLIPRP2, PNPLA6, PNPLA7, PNRC1, POFUT1, POLR1F, POLR2D, POLR3D, POMGNT1, POMZP3, POP5, POR, PPAN-P2RY11, PPM1M, PPP1R15B, PPP1R1A, PPP1R3B, PPP1R9A, PPP3CB, PPP3CC, PPRC1, PQBP1, PRAC2, PRAM1, PRAMEF1, PRAMEF22, PRB1, PRB4, PRDX4, PRELID3B, PRKAR1A, PRKCB, PRKN, PRMT1, PRNP, PROK1, PRPF3, PRPF31, PRR23A, PRR23E, PRR4, PRSS23, PRSS27, PRTFDC1, PRUNE2, PSEN1, PSG5, PSG7, PSMA6, PSMB11, PSME2, PSMG4, PSTPIP2, PTAR1, PTCH2, PTGER2, PTGES, PTGIR, PTGS2, PTPN22, PTPRCAP, PTPRE, PTPRF, PTPRJ, PTPRM, PTPRN2, PTRHD1, PUS10, PVR, PXT1, PXYLP1, PYCARD, QKI, QPCT, QPRT, QTMAN, QTRT2, RAB11FIP4, RAB20, RAB24, RAB29, RAB30, RAB33A, RAB35, RAB37, RAB38, RAB42, RAD51B, RAD54L2, RAG2, RALGAPB, RANBP3L, RAP1A, RAP2B, RAP2C, RARB, RASA4, RASA4B, RASGRP1, RASSF3, RBBP9, RBM17, RBM19, RBM24, RBMY1A1, RBMY1B, RBMY1E, RBP1, RCBTB1, RCBTB2, RCOR1, REEP4, RELB, RELT, RETSAT, RFX2, RGS21, RGS22, RGS3, RGS4, RHEBL1, RHOBTB1, RHOXF2B, RIC1, RILP, RILPL1, RIMKLB, RIMS4, RIOK2, RIPK3, RMDN3, RMI2, RNASE1, RNASE11, RNASE6, RNASET2, RND1, RNF115, RNF125, RNF130, RNF150, RNF166, RNF170, RNF43, RNPC3, ROBO1, ROBO2, ROM1, RPGRIP1, RPIA, RPL17, RPRD2, RPS3, RPS4X, RPS6KA3, RPS6KA4, RPS6KL1, RPS7, RRAD, RSPRY1, RTL5, RTP2, RUFY4, RUNDC1, RUNX2, RYBP, S100A10, S100P, S100PBP, SACK1F, SAGE1, SALL4, SAMHD1, SAP30, SATB1, SBNO2, SCAF11, SCCPDH, SCIMP, SCN1B, SCRN2, SDC2, SDC3, SDC4, SDHAF1, SDS, SEC16B, SEC61B, SECISBP2, SEL1L3, SELENOM, SELL, SEMA4A, SERINC2, SERINC5, SERPINB10, SERPINB3, SERPINB6, SERTAD3, SESN3, SEZ6L, SF3B3, SFR1, SFRP4, SFT2D3, SFXN1, SGCB, SGCZ, SGIP1, SGK1, SGPP2, SGSH, SH2D4A, SHB, SHMT1, SIAH2, SIDT2, SIGIRR, SIGLEC16, SIKE1, SINHCAF, SIPA1L1, SIPA1L2, SIRAL2, SIRPB1, SIRPD, SIRT3, SIT1, SIX5, SIX6, SLA, SLAMF1, SLAMF8, SLBP, SLC12A8, SLC12A9, SLC16A5, SLC17A2, SLC17A3, SLC1A3, SLC22A16, SLC22A24, SLC22A5, SLC22A9, SLC23A2, SLC25A13, SLC25A19, SLC25A29, SLC25A37, SLC25A42, SLC26A11, SLC26A9, SLC27A1, SLC2A6, SLC2A8, SLC30A5, SLC30A7, SLC31A1, SLC35B2, SLC35F6, SLC35G1, SLC35G2, SLC35H1, SLC36A1, SLC37A2, SLC39A10, SLC39A14, SLC39A9, SLC43A3, SLC44A1, SLC44A3, SLC45A3, SLC45A4, SLC46A1, SLC46A3, SLC49A3, SLC4A10, SLC4A11, SLC4A8, SLC51A, SLC52A2, SLC5A6, SLC68A1, SLC6A16, SLC6A2, SLC6A6, SLC7A1, SLC7A5, SLC7A8, SLC8A3, SLC9A8, SLC9B2, SLCO1B3, SLCO2B1, SLCO3A1, SLCO5A1, SLFN11, SLFN12L, SLITRK5, SLX4, SMAP1, SMARCC1, SMIM14, SMIM24, SMTNL2, SMUG1, SMYD2, SNRK, SNRPA1, SNRPD3, SNRPE, SNTB1, SNX1, SNX18, SNX2, SNX25, SNX29, SNX30, SNX5, SORL1, SOWAHD, SOX12, SOX13, SOX14, SOX5, SP1, SP8, SPACA7, SPAM1, SPANXN5, SPATA16, SPATA21, SPATA22, SPATC1, SPEF2, SPG7, SPIN1, SPINT1, SPP1, SPR, SPRED2, SPRR3, SPRY2, SRGAP1, SRPK2, SRSF7, SRSF8, SS18, SSTR1, SSX2, ST3GAL1, ST3GAL3, STAC, STAM2, STAP2, STARD3, STEAP1B, STIM1, STK11IP, STK24, STK26, STK32C, STK36, STOM, STOML1, STOML2, STRN3, STX10, STX18, STX6, STXBP1, SUCLG1, SUCNR1, SULF2, SULT1A1, SUPT4H1, SVBP, SYNJ1, SYT17, SYT8, SYTL3, TAC4, TAF1, TASL, TBC1D10C, TBC1D12, TBC1D16, TBC1D25, TBC1D28, TBC1D30, TBC1D4, TBC1D9, TBCA, TCF20, TCN2, TCP1, TDP2, TEC, TENT5C, TET2, TFAM, TFCP2, TFDP2, TFF2, TGFBI, THAP4, THBS1, THRB, THSD1, TIFA, TIFAB, TIMD4, TIMMDC1, TLE3, TLR10, TLR5, TM2D2, TM9SF4, TMBIM1, TMC3, TMC4, TMC6, TMC8, TMCC3, TMCO5A, TMEM117, TMEM120B, TMEM144, TMEM158, TMEM163, TMEM168, TMEM169, TMEM170B, TMEM198, TMEM200B, TMEM222, TMEM234, TMEM235, TMEM237, TMEM255A, TMEM255B, TMEM266, TMEM273, TMEM47, TMEM51, TMEM63B, TMEM86A, TMEM87B, TMEM97, TMT1A, TNFAIP2, TNFRSF10A, TNFRSF11A, TNFRSF13B, TNFRSF21, TNFRSF4, TNFSF12-TNFSF13, TNFSF8, TNIP1, TNN, TNNT1, TOB1, TOGARAM1, TOM1L1, TOMM5, TOMM6, TOR3A, TP53INP2, TPBGL, TPCN1, TPCN2, TPGS2, TPH2, TPM2, TRAF1, TREM2, TRERF1, TRIB1, TRIB2, TRIM13, TRIM28, TRIM67, TRIM7, TRIP10, TRPC7, TRPV1, TRPV4, TSC22D2, TSFM, TSGA10, TSPAN14, TSPEAR, TSR1, TSR3, TSSK6, TTC28, TTC39C, TTC9, TTL, TTLL1, TTPAL, TTYH3, TUBA3C, TUBB, TVP23B, TWF2, TYR, TYROBP, TYW2, TYW5, TZMP1, U2SURP, UBA2, UBA7, UBASH3A, UBD, UBE2D1, UBXN10, UCK2, ULBP3, ULK2, ULK4, UMPS, UNC119B, UPB1, UPK3A, UPK3B, UQCC4, UQCRB, URGCP, USE1, USP10, USP13, USP4, USP6, UTP23, UTP25, UTRN, UVRAG, UXS1, UXT, VANGL1, VASH1, VASN, VDAC1, VDAC2, VEGFA, VIPAS39, VMA22, VMO1, VSIR, VTI1B, VWA5A, VWF, WASHC2C, WDR4, WDR5, WDR7, WIPF1, WIPI1, WLS, WTAP, XBP1, XCR1, XKR7, XPA, XPO5, XPO6, XYLB, YAP1, YPEL2, YRDC, ZAP70, ZBED3, ZBED5, ZBTB10, ZBTB17, ZBTB2, ZBTB33, ZBTB35, ZBTB7B, ZC3H11D, ZC3H12D, ZCCHC2, ZDHHC13, ZDHHC14, ZFHX3, ZFHX4, ZFP36, ZFP36L2, ZFP62, ZFP90, ZHX1-C8orf76, ZKSCAN3, ZKSCAN4, ZMYM2, ZMYM3, ZMYM6, ZMYND15, ZNF155, ZNF189, ZNF211, ZNF217, ZNF219, ZNF222, ZNF225, ZNF239, ZNF250, ZNF284, ZNF302, ZNF358, ZNF383, ZNF385A, ZNF396, ZNF419, ZNF431, ZNF432, ZNF462, ZNF467, ZNF503, ZNF529, ZNF555, ZNF565, ZNF570, ZNF577, ZNF615, ZNF616, ZNF641, ZNF681, ZNF691, ZNF740, ZNF774, ZNF8, ZNF841, ZNF93, ZNRF1, ZNRF3, ZSCAN26

Column: JLB-103-681-s007.xlsx-Supplemental_Table_2-Unnamed_61
Caption: Supporting Information  Click here for additional data file
Genes (777): AADAT, ABCA1, ABCA10, ABCF2, ABLIM3, ABTB1, ACBD6, ACER2, ACKR1, ACO1, ACTA2, ACTR1A, ACTR5, ADGRE3, ADH1C, ADH4, ADNP2, ADORA1, ADTRP, AGBL3, AIDA, AIFM2, AKR1B1, ALDOB, ALDOC, ALKBH2, ALOX5, AMELY, ANKDD1A, ANKRD13A, ANKRD18A, ANKRD30BL, ANKRD33, ANKRD33B, ANKRD37, ANTXR1, ANXA8L1, APBB1, APBB3, APLNR, AQP5, AREL1, ARFRP1, ARHGEF10, ARID5B, ARIH2, ARL11, ARMC3, ARPC1A, ART5, ASXL1, ATP10D, ATP5MG, ATP7B, ATRIP, AWAT2, AZI2, BAK1, BANF2, BCAS1, BCAT2, BCL2L11, BDNF, BEGAIN, BHLHE40, BMERB1, BMP3, BNIPL, BOD1L1, BRF2, BRINP2, BRIP1, BRMS1L, BRSK1, BSDC1, BTN3A2, C17orf67, C18orf63, C1D, C1QL2, C1RL, C1S, C1orf56, C22orf39, C6, C6orf120, CA5A, CABCOCO1, CASP8, CATSPERD, CCDC42, CCDC50, CCDC71L, CCN5, CCR7, CCT2, CCT3, CD151, CD180, CD300A, CD86, CD93, CDK2AP1, CDKL1, CDS2, CEACAM5, CELA3A, CEND1, CEP120, CEP19, CEP290, CERS2, CFAP126, CFAP161, CFAP263, CFAP74, CFAP97D1, CFI, CHCHD3, CHD6, CHRDL2, CHRNA7, CHST13, CIAO1, CIBAR2, CIMIP5, CLASP2, CLCA2, CLCNKB, CLUL1, CNNM2, CNOT4, CNRIP1, COA8, COG7, COL21A1, COMT, COPZ2, CORO1A, CPA2, CPA5, CPD, CPLX3, CPT1A, CRADD, CRHBP, CRIM1, CRISP2, CRYBB1, CRYBG2, CSNK1A1, CTAG2, CTAGE9, CTDP1, CUL4A, CYB561, CYP2R1, CYP4F11, CYP7B1, DACH2, DAZ3, DBR1, DCPS, DDAH2, DDN, DDX19B, DDX43, DDX56, DECR2, DEFA5, DEFB131A, DENND2D, DEPTOR, DGCR6, DGKH, DHDDS, DHFR2, DIO1, DIP2B, DLEU7, DLGAP3, DLX1, DNAH5, DNAH7, DNAJA3, DNAJC16, DOCK4, DOP1A, DPEP1, DPH5, DPP6, DROSHA, DSCAM, DST, DTL, DTWD1, DUSP29, DYRK4, EBF1, ECHS1, EDA2R, EED, EIF2AK4, EIF4E1B, EIF4E3, EIF5A2, EIPR1, ELAC2, ELAVL4, ELL, ELOF1, ENO1, ENO4, EPCAM, EPG5, EPHX4, ERFE, ERG28, ERICH2, ERLIN1, ERP27, EVA1C, EXD3, EXOC3L1, F10, F13B, FABP9, FADD, FADS2, FAHD2B, FAM114A1, FAM124B, FBLN5, FCGR3B, FCHSD1, FDX2, FITM1, FLG2, FLOT1, FOXA2, FOXI2, FOXL2NB, FOXRED1, FREY1, FSCN2, FSTL1, FZD4, GABRA1, GADD45A, GALM, GALNT2, GALNT7, GBP5, GBP6, GDF7, GDPD4, GEMIN8, GFRAL, GGT7, GH2, GHRHR, GINS4, GJB1, GOSR2, GPR171, GPR22, GPR27, GPR50, GPR88, GRHL2, GRHPR, GSS, GSTCD, GTF2IRD2, GZMH, H1-1, H2AP, HBA1, HDAC1, HEATR6, HERC1, HERC2, HES2, HIGD1B, HLA-DQA1, HLF, HMBOX1, HMOX1, HOMER3, HOXC11, HPCA, HPDL, HPR, HRH3, HS6ST3, HSPA8, HTN3, HVCN1, HYAL2, IDO1, IFNGR2, IGF1R, IGF2BP3, IGFL2, IL17C, IL32, IL34, IL40, IMMP2L, IMP4, INHA, INSM2, INTS6, IRAK1BP1, IRAK2, IRX1, ITGB7, ITPA, ITPR2, JAG2, KASH5, KAT6B, KAT7, KCNB2, KCND3, KCNK17, KCNMA1, KCNMB1, KCTD8, KDM3B, KDM5A, KICS2, KLF10, KLF6, KLHDC7A, KLHL14, KLHL31, KLHL38, KLK9, KLRG1, KRT25, KRTAP4-8, KRTAP5-9, KRTAP9-4, KYNU, LAT2, LDLRAD3, LGI2, LILRA5, LIN7C, LMNA, LMTK1, LRRD1, LRRTM4, LST1, LUZP1, LY6G5C, LY6H, LYZL1, MAGEB2, MAGEL2, MAGI1, MAMDC4, MAP1LC3C, MAP3K13, MAP3K4, MAP3K8, MAPK10, MAT2A, MATN2, MBD3L1, MCAT, MDGA1, MDN1, MED13L, MED14, MED19, MEI1, MESD, METRN, MEX3B, MFNG, MFSD6L, MGAT4C, MICAL2, MICB, MICOS13, MITF, MKRN3, MLKL, MMAB, MOBP, MRO, MRPL17, MRPL19, MRPL28, MRPL52, MRPS26, MRPS27, MRPS35, MSH4, MSRB2, MTA3, MTFR1L, MTLN, MTR, MUC5AC, MYADM, MYCBP2, MYH2, NAALADL1, NAGS, NAPG, NAV2, NBPF3, NDRG3, NDUFA12, NECTIN4, NEO1, NFKBID, NID2, NKAIN1, NKG7, NKX6-3, NLRP11, NME1-NME2, NME3, NMRK2, NOL10, NOL11, NOP2, NOP56, NOTCH2, NPR3, NR2F1, NRAP, NT5DC3, NT5DC4, NTMT1, NUBPL, NUDT4, NUP98, NWD1, NXPE3, ODAM, ODF1, OMD, OPCML, OPN5, OR14J1, OR1A2, OR1E2, OR1F1, OR1K1, OR2A14, OR2A5, OR2T8, OR2V1, OR3A1, OR4F21, OR4K1, OR4K2, OR4X2, OR5AC2, OR5AK2, OR5AU1, OR5T3, OR6C2, OR6C75, OR7G2, OR7G3, OR8D4, OR9A2, ORM1, OSGEPL1, OTUD1, OVCH1, OVOL3, PABIR3, PANK1, PARD3B, PATE3, PCBP3, PCSK6, PCYT2, PDCD6, PDILT, PDZD11, PDZD7, PEG3, PELI3, PEMT, PEX10, PF4, PFKL, PGA4, PGBD4, PGK1, PGPEP1, PHB1, PHC3, PHF10, PHIP, PIGH, PIK3IP1, PITX3, PLA2G2A, PLAAT4, PLB1, PLCB1, PLCD4, PLCH1, PLCXD3, PLD1, PLOD3, PLXDC2, PMS2, PNP, POFUT3, POP1, POSTN, PPIL1, PPM1G, PPM1H, PPP1R14D, PRAMEF2, PRDM11, PRDM9, PRKDC, PRKN, PRND, PRPH, PRR20A, PRR4, PRSS50, PSG3, PSG5, PSKH1, PSMC5, PTGES, PTPRC, PTPRT, PTTG1IP, PTX3, PVR, RAB24, RAB40A, RALGAPB, RARB, RBAK, RBL2, RC3H1, RCC2, REEP5, RFXANK, RGMB, RGS4, RHEB, RNASE1, RNASE2, RNASE9, RNF4, RNF5, RPL13, RPL29, RPL34, RPL7A, RPLP0, RPLP1, RPP38, RPS23, RPS26, RPS9, RRP36, RRP7A, RRS1, RSL1D1, RTTN, RUNX1T1, S100A14, SAMD10, SARDH, SAXO2, SCAMP3, SCGB2A1, SCIMP, SCN3B, SDR39U1, SELP, SEMA3E, SERPINB6, SERPINH1, SETBP1, SFTPD, SH3GL3, SHMT1, SHROOM4, SIRAL2, SIRT2, SIRT3, SLC10A5, SLC17A2, SLC19A3, SLC22A9, SLC24A1, SLC25A1, SLC25A21, SLC25A3, SLC25A42, SLC25A43, SLC29A2, SLC2A10, SLC30A4, SLC35F2, SLC39A1, SLC44A3, SLC6A2, SLC7A9, SMAGP, SMARCAL1, SMARCD3, SMCO2, SMIM1, SMIM15, SMIM35, SMR3B, SMUG1, SNAP47, SNPH, SNRNP40, SNRPF, SNX20, SOCS2, SOSTDC1, SOX11, SOX12, SP4, SP8, SPANXD, SPATA20, SPATA25, SPATA31D1, SPMIP5, SPOCK1, SPOCK3, SPRY2, SQSTM1, SRSF2, STAT6, STEAP1B, STEEP1, STK40, STON1-GTF2A1L, STPG3, SULT6B1, SV2B, SVBP, SYNC, SYT15, SYTL3, TANGO2, TAS2R19, TBC1D10C, TBC1D9, TEX13B, TFG, TGDS, THOC6, THUMPD2, TIMM44, TLCD2, TLK1, TLR1, TLR7, TMCO4, TMED5, TMEM161A, TMEM191C, TMEM230, TMEM231, TMEM240, TMEM245, TMEM270, TMEM42, TMEM43, TNF, TNFRSF10B, TNFRSF11A, TNFSF8, TNIK, TNIP2, TNNT1, TP53I3, TRAF3IP3, TRAPPC5, TRIAP1, TRIB3, TRIL, TRIM31, TRIM60, TRIM7, TRIM71, TRIM77, TRIP6, TRMT1, TRMT10A, TRMT61A, TRPV5, TSC22D1, TSLIG3C, TSPEAR, TSPY4, TSSK6, TTC12, TUBAL3, UBASH3A, UBE2A, UBR5, UBXN10, UQCC4, UQCRH, USP49, UXS1, VASH2, VCX2, VGLL3, VIPAS39, VMA12, VPS28, VSIG4, VSTM2B, WDR18, WDR55, WDR83OS, WFDC12, WIF1, XBP1, XCR1, XG, XRCC6, XTBD1, YBEY, YIF1A, YIPF7, YTHDF2, ZBED2, ZBTB16, ZDHHC11, ZDHHC5, ZFP30, ZG16B, ZNF121, ZNF135, ZNF276, ZNF284, ZNF287, ZNF292, ZNF32, ZNF333, ZNF337, ZNF34, ZNF391, ZNF419, ZNF461, ZNF511, ZNF544, ZNF550, ZNF555, ZNF565, ZNF638, ZNF69, ZNF7, ZNF713, ZNF736, ZNF747, ZP1, ZP3
